Paper: PMC4764435
Gene lists read by software from the paper's tables and supplementary files (Rummagene). Names were converted to human gene symbols, whatever the organism studied; row order is not kept.

Column: v1.xml-Table_1-Unnamed_0
Genes (7): MMP12, MMP14, MMP2, MMP3, MMP7, MMP8, MMP9
